Paper: PMC9019032 (part 1 of 2)
Gene lists read by software from the paper's tables and supplementary files (Rummagene). Names were converted to human gene symbols, whatever the organism studied; row order is not kept.

Column: 41467_2022_29588_MOESM4_ESM.xlsx-figure_1-ALPHA
Genes (846): SIPA1L3, TRAK1, COX6B1, ATP5PF, ROMO1, DEPP1, FAU, MTRFR, NR4A3, LASP1, ACTG1, RPL11, BCAT2, MRFAP1, MDK, PLIN3, SCARB1, FAM222A, FKBP11, SLC38A4, MBD4, FZD3, PCP4, HLA-B, TM4SF4, PLPP5, RACK1, ARRDC4, RNASEK, TPD52, ADGRG1, CTSB, TM4SF1, TPPP3, ASAH1, CFC1B, SERPINE2, CNIH2, IFIT1, RPS18, TSPAN2, ANXA11, LAPTM4B, ID4, NFKBIA, RPL8, KCNJ3, RPS19, PFN2, PRSS3, ABLIM1, CLIC1, SNRPN, RPL30, EDIL3, NDUFA1, LPP, CALY, PLCXD3, HGD, CYB5R3, ATP6V0E2, RPLP1, TBC1D9, MYL6, TMED3, AGT, WNT4, DPM3, CCDC86, HLA-C, CUTA, PRDX2, PPP2CB, B2M, HSPB1, SCP2, APOH, PAX6, SSTR2, TMEM14A, OGT, SSR2, SLC4A10, ARPC1B, BEX3, LCLAT1, C1orf122, GNG4, BACC1, F10, PDIA3, ZMPSTE24, KLF6, FNDC3A, PAPPA2, FCGRT, CERCAM, GLB1, RPS15, MAMLD1, CLDN7, CD74, MLLT11, NDRG1, ABCB1, RPS17, FXYD5, HIGD1A, MYDGF, DIP2C, CSDE1, GCH1, TMEM176A, TP53I13, BTBD3, TLCD4, PDHA1, LOXL4, PDK3, RPL12, RAB11A, ENSA, TSPAN7, TMEM258, LMNA, LBH, PPP2R2B, RPLP0, RPL13A, CD46, PCBP1, BEX1, PPP1R1A, JUND, SLC25A1, BACE2, RPS16, REEP4, NOL4, PPP1R15A, FAM241A, HLA-A, NAXE, PTP4A1, G6PC3, CRIP2, AGFG1, FXYD3, VKORC1, SNRPB, CPNE3, ATXN2, ATP5MC1, LIMA1, RPL41, NHSL1, NPNT, IDI1, KCNJ2, ATP1B3, STAT4, PSMB6, ARCN1, SURF4, FXYD6, TRNP1, COTL1, CHCHD2, SPINK1, MAGED1, LRPAP1, MAN2A1, PGAP6, PSME1, LDLR, PEMT, COX7C, RAB1A, RCAN2, SH3KBP1, BLOC1S6, FADS1, ELOVL5, ARFGEF3, BTG2, TMSB10, ACADVL, PLD3, ACVR1C, COX7A2, ATP5F1D, KLHL41, SORBS1, ATP5MG, FAP, PRSS2, TAPBP, RPL18A, COX6A1, BSG, IMPA2, SEM1, ACAT2, CCT4, TMED4, SUMF2, BNIP3, MDH2, SNU13, NISCH, ARHGEF12, PTK2, PLK2, NPM1, UBB, ETV5, RAB29, KCTD12, GNG2, HPN, RPL3, STC2, DUSP5, COL27A1, FGFR1, SERF2, TMED10, CD82, NRP1, PTP4A3, TGM2, ANG, NHERF1, NPTN, PARVB, LTAP1, H2AJ, SLC39A1, KCNMA1, GLUL, ATP2A2, CTSZ, ACTN1, CTNNA1, SLC40A1, SLC29A1, HIPK2, DNPH1, RAB11FIP1, PFKP, EEF1B2, GPC6, CAPZB, CNPY2, NME1-NME2, SEZ6L2, NEDD4, ANK2, REC8, NBDY, VIL1, MBOAT4, VPS41, QSOX1, FAM3B, FOS, NEDD9, SCG5, KIF5B, CAPNS1, DHCR7, HSPA8, GLS, HDLBP, WIPF3, CPE, PHACTR2, PLPPR1, GHITM, PPT1, LAMP2, PRDX5, MORC4, GNAI1, NENF, MAFB, FADS2, SDC2, LDLRAP1, KRTCAP2, MUC13, INSIG1, PARM1, COX6C, PIGT, TMED8, SLC29A4, DUSP1, RAP1GAP2, CIAO2B, RNASE4, TMEM54, TMEM60, ROBO2, AMACR, RABAC1, TENT5A, SLC25A53, ATP6V0B, CFL1, HSD17B14, GNPTG, SLC38A10, P4HTM, TMBIM6, PTPRS, NUCB1, TECR, YBX1, CAMK2G, ATRAID, USH1C, ZNF618, CFC1, SSX2IP, TMEM9, NDUFB4, SH3BGRL3, SOD2, TUBA1C, SLC25A39, PDK4, PGR, UQCR11, BTG1, ACLY, C2CD4A, FDPS, EIF4EBP1, SMCO4, IGFBP2, KDELR1, ATP5F1E, NPC1L1, PALLD, PABPC1, APLP1, TBC1D30, ZNF331, HS3ST3B1, CERK, POPDC3, TMEM179B, ERP29, ARPC3, CD59, RPSA, UQCRB, WFS1, MPC2, VIM, FABP5, SPCS1, NICOL1, RAB3B, SLC7A8, KIAA1328, PKM, ADA2, GRIA3, SLC5A1, ALPK3, C6orf62, PEBP1, MARCKS, PPIA, CRELD2, SNX22, VSTM2L, PCDH17, PDXDC1, NME4, P4HA2, SERPINI1, NEURL1, MZT2A, CMTM6, AK2, C19orf53, FKBP2, EIF4H, ALDH1A1, ARL3, NAA38, TTC8, TMEM45B, ASPH, PFN1, PYROXD2, FNIP2, NDUFB11, PTMS, H3-3B, TUBA1A, ENO1, CD63, KCNK16, ATP6AP2, PRXL2A, WBP11, EMC7, SCGB2A1, MAPRE1, GRSF1, COX17, TNFRSF21, RRBP1, KCNH6, LSS, SYT5, KIAA1217, PSAP, GAA, OR6J1, FUCA2, PSMB4, SEMA5A, TMEM106C, TENT5C, NDUFC2, ATP6AP1, CAMK2N1, VDAC1, SPC25, MIF, GCG, PDZK1, ARSA, MAGED2, NME7, PAPSS2, DPP4, SPTSSB, IRX2, HPS1, KCNIP1, SLC50A1, SMOC1, STXBP1, ABHD12, ELL2, ARF3, S100A10, SEMA3E, MBOAT2, SEZ6L, HEXA, LMCD1, NDUFA7, CNTN4, CPLX2, QDPR, IL6R, MMP16, FFAR1, KCNK17, FAM110B, RGS4, SEPTIN9, AHCYL1, TMEM147, ADGRG2, CIB1, EZR, PLPPR4, CYSTM1, TPM3, FSTL5, INSR, MIA2, CHKA, ATP2B1, ITPK1, PDIA6, SSR1, NOPCHAP1, TRMT112, CHGA, OST4, RBM47, CES3, MAOA, FTL, CAPZA1, SPINT2, CHID1, LTBP3, RFX6, IGF1R, TUBB4B, ANXA4, NUDC, BACE1, SPATS2L, ELP4, CD151, NOMO2, SAMD5, GADD45G, DZIP3, KCNA5, ADGRG5, PTPRN, DDX21, UBA52, PLP2, CMTM7, PTGDR2, ENPP1, CD36, GPAA1, DAPK2, CNTN1, RIN2, VDAC3, ATP5MF, HSP90AB1, GPX4, MSMO1, NPC2, LAMB1, ACP1, IFI30, CHST9, EMC1, ATP1B1, YWHAQ, EPCAM, HTATSF1, CD81, RPL38, IVNS1ABP, GSTA4, GPX3, NOMO3, ITFG1, NT5DC3, PTPRN2, TXNIP, IMMP1L, MYH10, FRRS1L, ADORA2A, SLC37A4, CNNM1, HSD17B12, WSB1, CTSD, RAN, LAMP1, PSME2, MLIP, TMEM256, PTGER3, NUPR2, MANF, TMEM164, CHGB, LRRFIP1, VEGFA, CALR, KCNC4, EIF4A2, ATP1A1, CDH10, STT3B, HMGB3, TMEM176B, NUCB2, KANK1, BSCL2, PGRMC2, FBXW11, HLA-DQA1, KCNMB2, TUBA1B, LIMCH1, WDR83OS, ANAPC11, SACS, TMEM59, TMEM178B, COXFA4L3, RPL36A, FEV, CKMT1A, ITM2B, RAD54L2, SELENOF, STMN1, CDC42EP3, SEC22B, FLNB, CKMT1B, PRDX4, SCD, C2CD4B, PCBD1, ANXA7, SGPL1, FAM107B, PLEKHB2, GRN, KCND3, RIMBP2, BUD23, KIF12, GNS, YIPF2, PRPS1, RPS2, JUNB, CD99L2, RPS7, RPS6KA3, ERG28, ESYT1, SLC30A8, CST3, ARHGAP1, CD164, CALM1, BCAP31, NME2, PDLIM1, SH3GL2, MTMR7, VGF, TPI1, NAA20, ETFDH, CNR2, HS6ST3, CRYBA2, ENPP2, CP, NDUFAF3, PSMB1, SLC3A2, CTSA, ITPR1, RAB27A, PTPRT, LDHA, TJP2, CALM3, TMSB4X, CACNA1A, EEF2, C12orf75, HINT1, KLHL42, TIMP1, ATP5MC2, LRATD1, SNRPG, CDC42, MBOAT7, JUN, COA3, ASS1, SENP7, CITED2, P2RX4, OAZ1, REG1A, EI24, TMBIM1, LRP11, ACTB, ELF3, HIGD2A, CRH, GGA2, ZFP36, SGCB, GRK3, TMEM260, HSPD1, TOX3, PPIB, AP1S2, STMN2, MAOB, OCRL, IL1R1, PRXL2C, HMGN2, GSTA1, VWA5B2, TTR, UBL5, TMEM236, RPL7A, TPM4, CBX6, DPP6, CEP126, KCNJ6, SDF2L1, COX8A, ZDHHC14, TUSC3, MYO10, TOMM6, GNG5, MAN1A1, A1CF, ATP13A3, RBX1, INHBA, CD44, ASXL3, RPS24, SCAMP1, APH1B, ADCY1, NBL1, PEG10, PHKG1, PLIN2, LAMA5, ANXA2, PGAM1, ARX, ELAPOR1, ECH1, MCOLN3, PTMA, ITGB1, CDH1, ABHD15, SMARCA2, JTB, ZNF562, ATP2B4, RPL27, SLC7A14, MRC1, CACNB2, RAP2B, TUBA4A, GCNT1, EMC10, SCG2, CPNE8, SQLE, GPR119, FDFT1, ATP5MC3, SRPRA, SQOR, NDUFB2, DBI, CNIH3, SYNGR4, SMIM24, SLC7A2, NR4A1, SPOCK3, PPP2R1A, NFKBIZ, NDUFB8, RAB3GAP2, NDUFB9, PRDX3, SIL1, GAPDH, MIMS2, PLOD3, ITGB8, SCGN, EEF1A2, PLCE1, CLU, KIF13A, PHTF2, PDCD4, PPM1K, CD99, HSP90B1, IGFBP7, PDE3B, TUBB, RHOA, EIF5A, TNFSF10, SLC22A17, RHOB, PCSK2, MOB1B, NNMT, SH3RF1, ATP5MK, ATP5IF1, VPS37A, GDA, IFIH1, CSGALNACT1, ERGIC3, VWA1, HOOK1, GC, CHMP2A, UCP2, SERPINA10, G6PC2, SYNDIG1, EGR1, SLC25A5, YWHAB, PCBP2, NUCKS1, SERPINA1, LRRC75A, SMARCA1, TXNDC11, GRAMD4, ATP5F1B, NDUFC1, EGFL7, PAM, SAT1, TAGLN2, OS9, MZT2B, TPP1, YIPF6, H1-10, UQCRQ, HLA-E, SSR4, HSPA1A, ABTB3, VDR

Column: 41467_2022_29588_MOESM4_ESM.xlsx-figure_1-BETA
Genes (1790): LPIN1, TMX1, SIAH1, TOR1AIP2, MMRN1, SEMA6D, COX20, SLC11A2, TNIK, EPRS1, RAB21, ZNF483, DDIT3, SURF4, RPLP0, G6PC2, PSMB1, NCKAP1, ATXN1L, UQCRB, MAPRE1, ICE1, CLINT1, RPS3, KMT2C, CEBPB, EIF3H, PSMD7, HLF, TPR, ATP6V1C1, NUAK1, RGS9, CNBP, RPL9, KPNA4, SYT13, ITSN2, PTPRN2, OCIAD2, NQO1, HLA-E, CFAP20, TECR, LRRN3, PEX5L, MEIS1, H2AZ1, ACADSB, CLDN12, NKX6-1, YME1L1, ARL4D, GDF15, FFAR4, P2RY1, EFR3B, PRG4, ABHD10, ANKRD12, NSG1, SMAD7, CD200, TUBB2B, ANKRD6, RPH3AL, CCNI, CCDC86, TOMM20, CNKSR2, SEZ6L, TMED3, VPS37A, MT-CO2, PSMB5, POR, DLG2, CD9, RXRG, AGTPBP1, SLC25A24, TMEM38B, OSGIN2, GOLGA7, PRDM4, DAZAP2, MPP1, TPD52, ARB2A, ANP32E, STXBP1, PGAM1, MAST4, PLPP5, DCUN1D4, ATG2B, PPP2CB, TUBA1C, STXBP5L, USP12, CTDSP2, INS, PCDH7, PDIA3, SLU7, RPS21, SPP1, SRGAP2B, KDSR, ALOX5, NUS1, GRK3, RPL36AL, RTCB, ITGB1, RNF103, WASL, SIM1, CHP1, ATXN2, KLHDC10, DAAM1, EIF1B, RPSA, BAG3, ABHD3, RPS26, SERINC1, PCLO, SMU1, ATP6V1D, HNRNPH1, EXPH5, MT2A, SCN1B, RBP4, RAB3IP, SLC18A2, MOSMO, TPRG1L, PPL, RPS7, SORL1, UBE2B, MCC, RNF6, EMC7, CTSB, APCDD1L, GOLGA8A, CNP, ARHGAP18, NSA2, SAR1B, RAB12, FXR1, GLCCI1, MKNK2, VDAC2, NUDT3, AGT, RPS4X, SNX27, CMTM6, OPRD1, FAM76A, NARS1, ZNF697, ACAT1, LIPH, FAT1, WDR17, MIF, LNPK, CHORDC1, MTPN, EEF1A2, NANOS1, ASB9, UBE2QL1, MT-ND3, SH3BGRL, OLFM1, WAC, PTEN, ZFP36L2, RAB11FIP1, NISCH, PRDX3, RAP1GAP2, RIN2, THBD, ATP6AP2, ZNF121, CHGA, GLT8D2, PFKFB2, FAM222A, BEX3, TBC1D4, BACH1, CYP27A1, CBX6, DKC1, LRPPRC, ATP6V1A, CCDC6, TTC22, ALCAM, RPL3, RPL37A, KLHL24, CNOT9, RPL13A, ANKRD11, RPS14, C1orf116, PDE3A, TUBA1B, RAI1, BTF3, EFR3A, TBPL1, KREMEN1, NDUFB9, NUDT9, FAM3C, ELMO2, OSTM1, RPN2, ZBTB38, HSD17B4, COMMD10, ATRX, RAB15, HELB, PDZD2, KCNJ11, NOC2L, ATF1, HIPK2, FAM13A, RPS17, TRMT112, ANXA2, CISD2, MNX1, ERP29, RAB10, TRIM2, STXBP5, RANBP2, HIVEP2, CLGN, RPL31, RPL27A, YWHAQ, RAB18, RPLP1, RAB31, ATP6V1G1, MTSS1, EXOSC6, IQSEC1, DNM3, ZDHHC2, MT1X, DAD1, FNIP2, MEF2D, AHCTF1, ATP11A, ARHGEF3, SMIM26, LIN7C, RPS5, PTBP3, KPNA6, SGIP1, NGRN, SYT16, TANC2, REPS1, TUFT1, SETBP1, ASAP1, GADD45A, SYT7, MT1E, CYYR1, HM13, ZNF395, IER3, NOP53, CDH6, MYDGF, CNIH2, SDC2, ID2, MSN, PPDPF, RHOXF2, STRN3, SEC11C, TBCC, ASPH, SIL1, S100A6, WLS, DPP6, EMC4, CAMK2N1, RPL13, SPCS3, LMO1, RPL26, UBXN4, ARLN, NR1D2, CTNNA1, ZNF503, YWHAG, TWSG1, KIF5C, PGBD5, SCGB2A1, VKORC1, KTN1, ARMCX3, YIPF5, RASSF6, CIB1, TIMP2, IRAK1, LIMCH1, CPLX2, DYNC1H1, PTPN3, KIF5B, ATP6V1E1, RPA1, KIAA0408, CSDE1, JMY, SUMO3, RPL5, SLC4A10, NHERF1, ERP44, ZC3H3, RPL35, IFNGR1, RPS20, TMEM167A, UNC5B, MT-CYB, RPL17-C18orf32, NIN, SLC1A4, ETNK1, MT1F, POLR1D, NFE2L1, TCAF2, PTPN4, CTBP2, DNAJB1, PEPD, SMIM29, PDLIM5, PRDX5, TFF3, PDE4DIP, SHTN1, EEF1G, EPB41L1, CCPG1, TAGLN2, SLX4IP, TMED6, DDX3Y, PCM1, ACVR1B, EXOC1, SYNE2, PRRC2B, KLF10, TBL1XR1, RPL17, MT-CO1, PPP6R3, ATF3, FAM8A1, GEM, ABR, MYO3A, CCNY, PRXL2A, SOX4, TSC22D1, SNRPN, ELAVL4, BTF3L4, BCAS2, MAGED1, ENO1, ERLIN1, TM9SF2, SBNO1, ABCA5, MRNIP, TFCP2L1, SYVN1, COTL1, CMPK1, DNAH5, PPM1A, PCYOX1, XPOT, SUSD6, MECP2, CCT4, NECAB1, ERO1B, PDIA6, NDRG1, ABCA3, BROX, PTPN11, SVIP, RASGRF1, KIDINS220, BMI1, SIX3, ARL1, CDS2, COXFA4, DDX5, OTUD3, CEBPG, FGFR1OP2, LRRC75A, SCARB2, EMC2, PTDSS1, SERBP1, NAV2, CTSD, ATP2A3, APLP2, PTAR1, ANXA11, IPO7, UBQLN2, LSAMP, ZNRF2, MLEC, CD99, DDX21, SMAP1, NFIL3, SPAG9, MAL2, PON3, SPRYD3, PIKFYVE, AARS1, LRRC4C, SPCS2, RDH14, AKAP17A, ZKSCAN1, PRICKLE1, CNEP1R1, PLEKHM2, MT-ND1, YBX1, NLK, GTF3C1, RAB22A, PLCH2, ATP1B1, RPL30, CDKN1A, CCNG1, U2SURP, MAP1B, RIOX2, USP14, GCNT4, ICA1, MXI1, TLK1, NF2, ZNF746, AOPEP, CSNK1A1, SESTD1, CADPS, TSPYL1, CIRBP, LRRTM3, CCSER2, HILPDA, CPE, TMEM106B, FAU, PABPC4, UGDH, ENDOD1, CHMP1B, HINT3, KIF1A, TAF3, RDH11, MT-ND4L, FBXO45, PITHD1, ZNF91, FOXO3, RNF38, STMN2, MTUS2, SYBU, CD24, ZNF853, WSB1, LAPTM4A, RPL38, RAB11FIP5, VPS35, STAT3, NOL3, ZNF516, TAGLN3, RPL18, RUFY3, RPL14, RPL35A, SETX, GID8, PSAT1, USP22, MCUB, GPM6A, MDH2, PLEKHM3, CBR1, KLF13, VPS37C, HNRNPC, TMOD2, PCGF5, IGFBP5, RAB39B, TNRC6B, FAM234B, BCAT2, VDAC1, PCBP1, PLEKHA6, SYNJ2BP, PNPO, CXXC5, PDLIM1, PTGES3, MPZL3, RPL34, SAMD11, FBXO3, RASA4B, CACYBP, LONRF2, SLC16A9, CD164, ATRNL1, CDH2, TMEM33, RPS24, RDH10, RNF2, CHST9, PSAP, GOLPH3L, RTCA, FMN2, PDX1, ZRANB1, RGL1, RPS2, CCNB1IP1, CHD4, EIF3C, RPL36, EIF3A, ANKRD10, PPP1CB, ENAH, PER3, RAP1GDS1, SRPRA, EPB41L4A, MRPL50, WIPF3, GDE1, FADS2, RPL18A, RNF187, CALM2, GPRIN3, SLC7A8, SQSTM1, PSMA1, SLCO5A1, SCG2, EDEM1, AEBP2, BMP5, PELI1, GJD2, SMG7, DGKB, FNIP1, RCAN3, MPHOSPH8, ST13, SPOPL, SPEG, PTPRN, LMTK2, C2CD4A, ALG5, PPP1R1A, SCD, TMEM123, DNAJC12, NTPCR, SEC31A, PREPL, IAPP, MAP1A, ATP1B3, GDAP1, LAMTOR3, SETD7, NIPAL3, DNAJC3, CDKN1B, RAB33B, NUDT19, IGF1R, STX1A, RPS12, TUBB2A, SEC61A1, HSPA9, ID3, POLR2J3, VMP1, G3BP1, KIF21A, INS-IGF2, RPS10, PAM, TPT1, CADM1, OXA1L, JAK1, ZNF518B, FTL, PITPNC1, SOD1, SH3BGRL2, ATP6AP1, CNRIP1, KIF13A, PURB, COX15, PDXK, HERPUD1, INSIG1, MAML3, ERRFI1, EIF2A, SLC25A36, NR0B1, ZNF292, SYT11, PKIB, DLG5, TAOK1, G3BP2, SLC44A1, NEXMIF, DSP, TMEM209, GPRASP3, APOOL, BFAR, SNX9, MEGF9, ARID2, KLHDC8A, EDARADD, NABP1, TMED10, GCSH, UNC80, TVP23B, PAFAH1B1, EIF5A2, TNFAIP8, PRDX1, COX7A2L, TMEM59, SUPT16H, RPL41, HSD17B12, PPM1H, RPL10, PTPRK, PEMT, SHOC2, NAA20, NEBL, GSN, GFOD1, TRMT9B, BCL9, SLC8A1, KIF5A, MATR3, YARS1, ENO2, SUGT1, ATF6, IGBP1, KLHL12, RORA, MRAP2, PPP1R2, EXOC5, EBAG9, ARL4C, ITPR3, MAP2, MLLT11, HADH, CBFB, RC3H1, MYH14, MKRN2, ANKRD40, SHOX, RAPGEF1, HSP90AB1, VAV2, MAST3, ZFHX3, ILRUN, OSBPL8, SSR3, SGCB, PCMTD1, ACVR1, VMA21, RC3H2, ZMAT3, UNC5D, PSMD1, RPS9, TOMM34, SPIN1, MBP, DIAPH1, SCD5, MAT2A, PCSK1, IL13RA1, TSHZ1, CHPF, MTR, SEPTIN3, IQGAP1, ZHX3, TRIB3, NUCB2, CYP2U1, UBE2D3, TMTC3, RPS16, CYP4V2, UHMK1, RBM27, BTG3, PIK3C2A, KDM7A, C1QL1, TBC1D24, GALNT10, SSR1, YIPF1, AXL, SUSD4, MOB1B, GOLM2, HMGN2, RASD1, OXR1, SYT14, THAP5, CDR2, RPL7, CCND1, TMEM181, CCND2, PRKACB, PDE8B, FBXO7, TXN, HSPA13, CKB, PIAS1, RPS27A, KLHL21, KATNAL1, GOLGA4, SLC25A34, NECTIN3, C19orf25, FAM47E-STBD1, WASF3, GCGR, UTRN, GAD2, PLEKHB2, CBX4, SLC25A6, ASNS, ANP32B, ZC3H6, RPS19, WBP2, RAB1A, RPS23, EIF4G3, EIF4EBP1, GABBR2, COPS7A, RMND5A, MYO1D, LMAN1, HDLBP, KLF9, WSCD2, NBEAL1, ABHD15, RSU1, CREBRF, H3-3A, RNF130, SPTBN1, CDC37L1, UBL3, TPPP3, AMACR, CAPN13, NPTX2, ZBTB4, RPS13, MAP3K2, THRAP3, MT-CO3, TTR, RPL15, TMEM37, WNT4, OAZ1, TMEM179, FLOT1, PON2, MEIS2, AKR1A1, FYN, TTLL7, EIF3E, PFN2, EIF3L, NOL7, TMEM132B, APMAP, CACUL1, MMACHC, PFDN5, DHCR7, SELENOS, CDKN1C, NSF, DCP2, GDI2, TMEM245, RPS8, TAF9, ITPR2, SKIC3, LMBRD2, GRIP2, BNIP3L, DPYSL2, RUNX1T1, SNX3, FOCAD, COBLL1, COPRS, ATP2C1, TFRC, TNKS2, SLC29A1, ATM, MLXIPL, ULK1, APOBEC2, ST3GAL5, PAIP2, NCOA3, SLK, ADGRG1, CDC42SE2, RPL8, CDK14, CITED2, ESR1, CLIP1, TOB1, FKBP1A, GTPBP2, AMPD2, PKNOX1, TTC7B, DEPP1, PSMB7, CALD1, NUB1, ZBED11, ETFDH, ANKRD36B, TARS1, BOD1L1, VOPP1, TSTD2, PAIP2B, SURF2, BBX, RB1CC1, SOBP, ITM2B, ID4, BICD2, FXYD6-FXYD2, CYP51A1, ARID5B, MARCHF6, XBP1, TNFRSF21, NEO1, ARMC10, SERP1, MT-ND6, AIDA, LYRM7, MAFG, RTL6, ROCK1, HLTF, DBI, HIPK3, TSPYL5, PAFAH1B2, SLC30A7, SH3GL2, KCNH2, SRSF11, VWA5A, ABLIM1, RPS6, RPS27, ALDOC, SRXN1, TPM3, CAMLG, UBA52, UGCG, DNAJA2, COPS4, VLDLR, ZMIZ1, TESPA1, CLASP2, MYLIP, HERC2, APPL1, GALNT1, TXLNA, PGRMC2, ANAPC16, EEF1D, FOXJ3, GPX2, ARFGEF2, KCTD6, AACS, SHISAL2B, ARG2, EIF1, ZFAND6, GNAQ, SLC6A17, RPL4, ABHD2, DIP2C, RO60, TPPP, SEC62, GLOD4, RPS15A, RLIM, ZNF286A, KDELR1, RAB29, TXNRD1, FBXO30, EIF4H, TSPAN13, NPM1, ATP5MC3, NAALADL2, MAN1A2, SALL2, NACA, SGPP1, FGD4, PDCD4, BHLHE40, CACNA1H, WHAMM, MRPS18B, EDEM3, TCEA1, MYCBP2, PJA2, SLC24A2, SYNM, GNG4, DDX3X, MAN1C1, DLGAP4, RHOBTB3, ELMO1, SEMA4D, CFAP36, CALM1, JMJD1C, ACLY, ARF4, MARK1, PAPSS2, DGKD, RASGRP1, PAX6, MXRA7, SREBF1, SNX29, BMF, SST, NEU1, RPL28, SEC61G, TPI1, ADM, SELENOF, PIP4P2, TOR1AIP1, PHACTR2, NT5DC1, SCG3, TTL, TPP1, RPL11, ABCG1, PHC2, ATP8A1, STT3A, LSM12, CFAP97, CASC3, RGS2, GSE1, ARRDC3, VAT1L, GLIS3, CBX3, TGFBR3, C1D, NPY, HHATL, PALM2AKAP2, PARM1, TRIM37, IGF2R, WASF2, CHN1, DLK1, KLHL2, APOL2, NCOR2, CCT3, ESYT1, UBQLN1, PTPN1, ERICH5, CDK5R1, INPP5F, ITPRIPL2, LAMP2, CACNA1D, CHL1, TMEM126B, PDIA4, LRRC42, CBX7, CHD7, TOM1L1, PEBP1, EIF4B, GYG1, PPP2R5A, SARAF, SEL1L, BACE2, HSPD1, OLA1, TMEM87A, PRR15L, NDRG4, TXNL1, IL6R, ALDOA, PSMD11, REPIN1, TCAF1, ARHGAP44, CPEB4, RASGEF1B, LRIG1, TRAM1, TEF, RAP2C, ALDH1A1, SLC39A14, BHLHE41, FAM171B, SRSF3, SLC17A6, CDC50A, YWHAE, SLC6A6, ANKMY2, RPL36A, KLF7, SLC39A9, PRKCA, NME7, TKT, LDHB, RERE, ROR1, MARCKS, COX7A1, GREM2, GAPDH, ID1, LYSMD2, HINT1, TMEM132A, PIPOX, VAPB, IGSF1, ZNF451, TERF2IP, EEF2, WBP11, EEF1B2, COPS2, RCAN2, EIF3D, PI4KA, RTN4, CLTRN, STX3, IRF2BP2, ZCRB1, CERK, CENPC, HSPA8, SLC2A1, BEST1, APC, MAP1LC3B, TRIM8, GPX3, FAM162A, MSI2, EXOC2, HECTD1, ADSS2, NONO, ZBED3, VGF, RRAGA, JAZF1, ATG3, PARVB, SCOC, SHISAL1, CDC5L, NAPA, SLC30A8, MARF1, TOMM7, RANBP6, TCF7L2, SLC25A5, SYF2, CDV3, ARID1B, SENP5, TIPRL, SIX2, CSTB, GRB10, PRMT2, ITPK1, RPL37, GRAMD1A, SLC26A2, SKIL, FFAR1, RPS4Y1, MIER1, ARL8B, SLC4A7, KAT2B, ABAT, UBE2H, SGMS2, C2CD4B, TSHZ3, SLAIN2, TMED4, MAPRE2, PHYH, DDI2, WASHC2C, PRELID3B, ATL3, EPAS1, XPR1, PIR, TUBA1A, FBXO33, BLOC1S2, RPS10-NUDT3, CAPN2, STAG2, SLCO1A2, UFL1, NTNG1, SRGAP2C, UBR2, PSMB4, RPL12, RABGGTB, RNF168, PCP4, MANF, TMEM150C, HNRNPA2B1, ZZZ3, PCMT1, LTN1, MRPL42, DNAJB9, MRFAP1, MCMBP, FKBP2, IRF2BPL, SCG5, ARCN1, AP3B1, PPP2R2C, DNAJA1, TENT5C, RPL32, SYT4, HPN, SEC61B, WSB2, RAD50, CTSV, GNAO1, UBE3C, REEP5, TRAPPC2, CFC1, TLE5, DSTYK, ENPP5, CASP2, NAA50, DNAJC1, AFF1, ACSL3, OTULINL, SEMA5A, ZNF280B, HAPSTR1, PSMC1, CDC42EP3, PAN2, TMEM144, PPM1L, DYNLT3, JKAMP, NMRK1, ATP6V1B2, NR1D1, HS6ST1, KDM3A, KCMF1, C21orf91, ADAMTS2, LUC7L2, MTMR2, MTCL3, H3-3B, MAPT, SAYSD1, VAT1, RIMKLA, NEUROD1, SEC22B, MYT1L, ABRACL, ONECUT2, HSPA5, ACSL1, MAFB, C22orf42, FBXO17, OPA1, CIROZ, USP9X, C12orf75, SRPRB, CHCHD2, RPL29, IMP3, RACK1, BNIP3, SRGAP2, SDC4, AKT3, MTURN, TMCC3, TNS3, GOLGB1, YPEL2, RPS3A, GPSM1, SLC2A13, PPIB, CLTA, MKLN1, C15orf61, SEMA6A, BRI3, MT-ATP8, DDOST, HABP4, ADCYAP1, TMEM109, SLC43A2, RNF157, TMED2, SNX10, MRPL34, RASA4, PSD3, ANXA5, SOD2, RAD23B, GPAT4, VEGFA, OPTN, SELENOW, RPL27, CFL2, VWDE, RABGAP1L, NRDC, CANX, CLCN4, MAP6, CSNK2A2, PDZD8, TAB2, PLCL2, C2orf69, MSMO1, CBX5, FBXO8, TOGARAM1, SLC7A5, NIBAN2, KPNA5, EDN3, VTI1B, MT-ND4, HACD3, PLOD2, ACVR1C, ELOVL5, RGS16, FGF14, TOX4, CLK1, TMEM65, CBX1, HSP90AA1, KPNA3, PRPF19, RGPD6, CMTM8, NBEA, RHBDD2, USP11, MIA2, CHURC1, TSPAN1, HSPH1, UBXN1, TAX1BP1, ELP4, CTBP1, UBE4A, STBD1, CNTN4, EAF1, JUND, CCT8, RORB, RPL21, ATAD3C, PABPC1, BAG4, DICER1, TNPO1, MDH1, LDLRAP1, CYB5R1, RIPOR1, MTDH, RGPD5, MBD2, PPT1, PERP, FTH1, PPM1E, TNS1, APPL2, ALKBH5, DNMT3A, CARMIL1, MID1IP1, CPD, LRRC8B, IL6ST, HECA, RRAGD, HNRNPA1, PRUNE2, KLHL42, RBBP8, PATL1, ZNF770, OSTC, SLC38A2, ITGAV, RHEB, PLCXD3, GLIS2, TOMM5, PURA, LANCL1, MZT2B, RAPH1, NUDT21, DCX, ROBO2, SRD5A1, PPID, HS6ST3, TULP4, RPL24, CCDC28A, NMNAT2, MTMR6, TGFBR1, ACP3, CRBN, COX4I1, CFC1B, RAB5A, CDCP1, HSPA1A, GDAP2, LYRM2, HBP1, RPS25, CDK6, MCTP2, ZBTB20, TTC39C, SYNGR4, SAMD12, IGF2, SBDS, NAP1L1, TSHZ2, ADAR, SSU72, C14orf132, RCBTB2, SAR1A, MADD, MT-ND5, ATG10, SFTPA1, SET, RHOXF2B, CLTC, EPHX1, TMEM64, ASB3, DST, FAM222B, DHRS2, EFNA5, NFIC, PGRMC1, SLC7A2, STMP1, SERINC3, DNAI4, CPNE4, ZNF385D, SMCO4, SF3B5, FXYD2, KRTCAP2, TERF2, SCGN, EIF4A2, ATF4, RCBTB1, NKX2-2, SMAD9, SLC30A1, RPL7A, RPL23, EHBP1, DHX32, IFIT1, B3GNT7, ANO5, STRBP, GNAS, SEC63, TSN, GHITM, EIF3M, TCP1, TTC3, TMEM41B, PALS1, SEC23B, HAX1, NAA30, ALG2, CASR, TUBB, TBC1D5, PLCB4, LRRC58, NCOA4, ME1, PKP2, ARF6, RSL24D1, ECPAS, MT-ND2, SPIRE1, MTHFD2, CLDN7, IL20RA, NFE2L2, KCNK17, MIS18BP1, ZNF165, SC5D, EEF1A1, CDC42BPA, IDS, ACTG1, GCC2, GSTO1, RNF13, NEFM, PRSS23, GREM1, PTPRJ, NFIA, ARPP19, LIMS1, DCBLD1, RWDD2B, HSP90B1, ZNF652, ABCC8, RBFOX2, CAPZA1, CACNA2D1, RPL23A, TRPM3, RHOQ, SPINT2, SPECC1L, VRK3, TMCC1, RDX, MAFA, HOPX, TBC1D22A, ROBO1, TCF4, AFF4, BTBD8, CXXC4, TMBIM4, UBC, WARS1, FEM1B, CCT6A, HSPE1, FANCF, FAM117A, PIM3, DDIT4, CCNG2, RALGDS, ESD, RPS11, XPC, LSM14A, HDAC9, BTBD3, VPS13C, RPL19, YWHAZ, LONP2, PLAGL1, TUBA4A, RPS18, RBBP4, KPNA1, P4HB, DNPEP, SLC3A2, CLCN3, HPS4, MOSPD2, PAK3, HSPA1B, CNOT7, SOCS7, PGK1, SLC33A1, UQCC2, MORF4L2, STK24, AGO1, RRAGC, NCALD, GRSF1, GLG1, NR3C1, HOOK1, CXADR, COX7C, TMED7, ACTB, AKT1, VEGFB, ATP6V0E1, SOCS2, HIGD1A, DYNC1I2, WDR33, EIF2S3, TLE1, CC2D1B, KCNK16, CLEC2D, GREB1, DARS1, TRA2A, NUCKS1, PPP2R5C, INSM1, ZBTB33, AHCYL1, FOXN3, FICD, DOCK10, DHRS7, ADH5, ARL6IP5, NBPF12, USP1, EMP2, RPL6, WFS1, ZFAND5, PSMC6, ATP6V0E2, OCIAD1, TBC1D15, ST6GAL1, SLC25A3, N4BP2L2, GNA13, LARP1, CABP7, UCHL1, PSMF1, AKAP11, SOWAHC, FBXO16, RAB6A, RPS28, LMO2, GRIA4, PNMA2, VPS11, MGAT4A, ZCCHC14, PARD3, TRIM9, KLHL28, FKBP4, ENTPD3, ISOC1, TIAL1, TNFRSF1A, PSIP1, LAPTM4B, KAT6B, GNPDA1, VAPA, LDLRAD4, BTG1, NALF1, PHF1, TGM2, SIPA1L2, LTAP1, NLRP1, ISCU, TMOD1, MT-ATP6
